Paper: PMC10688619 (part 3 of 3)
Gene lists read by software from the paper's tables and supplementary files (Rummagene). Names were converted to human gene symbols, whatever the organism studied; row order is not kept.

Column: pone.0294868.s004.xlsx-primers-Supplementary_Table_S1_List_of_primers_with_sequences_for_quantitative_real-time_PCR
Caption: **S1 Table**  List of primers used for q RT-PCR.(XLSX)  Click here for additional data file
Genes (18): ATF3, BHLHA15, CLK1, CMKLR2, EGR1, EPHA5, IL20, KLHDC7B, KLHL38, KRT17, LAMP3, NGFR, PIM1, SORBS2, SPX, TSLP, TXNIP, ZNF274

Column: pone.0294868.s005.xlsx-REGULATED_GENES-Supplemental_Table_S2_Transcriptome_List_of_128_genes_differentially_expressed_in_FHC_cells_infected_with_SGG_UCN34_vs_SGM_during_24_h; pone.0294868.s005.xlsx-REGULATED_GENES-Unnamed_1
Caption: Fig 1B and **S2 Table**  List of the 128 genes differentially expressed in FHC cells infected with SGG UCN34 vs SGM for 24 h.(XLSX)  Click here for additional data file
Genes (123): ADRB1, AKAP8, AP5B1, ARHGEF11, ARID5A, ARL3, ARMC5, ARRDC4, ATXN7L2, BAG5, BAHD1, BMP2K, BRF1, C5, CABIN1, CASKIN2, CBARP, CCDC86, CCNJL, CHERP, CLK1, CRTC1, CSK, CXXC1, DDI2, DDX31, DHX34, DHX37, DPH1, DUS1L, DYRK2, EGR1, FAAP100, FADD, FAM13B, FAM222A, FBXL19, FRMD8, GFOD1, HCFC1, HDAC5, IL20, INTS5, IRF1, KLF16, KLF2, KLHL38, LIPG, MAP2K3, MAP3K11, MAPDA, MARK2, MARS2, MAT2A, MIEF2, MOCS3, MON1A, NCOA5, NF2, NTSR1, NUDT7, OARD1, PC, PCNX3, PDF, PES1, PHRF1, PIM1, PISD, PLAGL2, PLEKHH3, POGK, POLB, POLG, PPAN, PPRC1, PRMT2IP, RABEP2, RARA, RASA3, RAVER1, RBL2, RBM15B, RBM28, RNF32, RPTOR, RPUSD1, RRS1, RUNDC1, SACK1H, SAFB2, SGSH, SIPA1L3, SKI, SLC25A29, SLC35C1, SLC38A7, SMTN, SNAPC4, SORBS2, SPRY1, SREBF2, SURF6, TAOK2, TMEM116, TMEM250, TMEM256, TOP3A, TOP3B, TRIM35, TXNIP, URB2, VPS18, WDR37, WDR4, WDR81, WWC1, ZBTB45, ZNF219, ZNF48, ZNF668, ZNF93, ZSCAN32

Column: pone.0294868.s008.xlsx-PATHWAY_ANALYSIS_KEGG-Unnamed_2
Caption: **S5 Table**  List of 54 significantly up- and down-regulated pathways found by KEGG pathway analysis in HT29 cells comparing SGG UCN34 vs SGM.(XLSX)  Click here for additional data file
Genes (472): A4GALT, AARS1, AASS, ACACA, ACAP2, ACAT2, ACLY, ACSL1, ACTG1, ADCY3, ADPRM, ADRA2A, ADSS2, AGAP2, AGAP3, AGPAT2, AGPAT3, AGPAT5, AHCY, AK1, AK4, AKT1, AKT1S1, AKT2, ALDH1B1, ALDH6A1, ALG1, ALG2, ALG3, ANAPC2, APEX2, APRT, ARAP1, ARAP3, AREG, ARF3, ARFGAP3, ARG2, ARRB1, ASAP1, ASNS, ASPNAT, ATF2, ATF6, ATG12, ATP2A3, ATP2B1, ATP6V0E2, ATXN3, AXIN2, B3GNT5, B3GNT7, B4GALT2, B4GAT1, BAK1, BAX, BBC3, BCAT2, BDNF, BET1, BHLHE40, BID, BIRC2, BMAL1, BMP4, BNIP1, BRAF, C1GALT1, CACNB3, CAD, CALM1, CALM2, CALM3, CAMK2D, CAMKK1, CAMKK2, CANX, CAPN1, CARS1, CBLB, CCND3, CD81, CD82, CDC25A, CDIPT, CDK7, CDKN1A, CDKN2B, CEBPB, CFL1, CHMP5, CLDN1, CNDP2, COMT, CPEB3, CPEB4, CREB1, CREB3L2, CREB5, CSGALNACT2, CTBP1, CTH, CYP1A1, CYP2U1, DCTN4, DCTPP1, DDIT3, DERL2, DFFB, DHCR24, DHCR7, DLD, DMGDH, DNAJB1, DNAJB11, DNAJC1, DNAJC3, DNAJC6, DNMT3B, DOLK, DPYSL2, DUSP1, DUSP10, DUSP5, DUSP7, DUSP8, DYNC1LI2, DYNC2H1, DYNC2LI1, E2F1, EBP, EDEM1, EFNA3, EFNA4, EI24, EIF2AK3, ENTPD6, EPHA2, EPHA5, EPHB2, EPRS1, EPS15, ERBB2, ERCC2, ERCC3, ERLEC1, ERN1, ERO1B, ESPL1, ETS1, F2R, FADD, FADS1, FASN, FEN1, FGF2, FGFR3, FLOT2, FNTA, FUT4, FZD1, FZD4, GABARAPL1, GADD45A, GADD45B, GCLC, GFPT1, GLUL, GMPPB, GMPR, GNA11, GNA13, GNAI2, GOSR1, GOSR2, GOT1, GPAT3, GPAT4, GPCPD1, GPI, GTF2H1, GYS1, HADHB, HBEGF, HDDC3, HERPUD1, HIF1A, HKDC1, HRAS, HSD3B7, HSP90B1, HSPA5, HYAL2, HYOU1, ICMT, IKBKE, IL1A, IMMP2L, IMPDH1, IQSEC1, IRF3, IRS1, IRS2, ISYNA1, ITCH, ITPKB, ITPKC, JAG1, JAK1, JUND, KAT2A, KHK, KIDINS220, KIF5B, KLF2, KYAT3, L1CAM, LDLRAP1, LEPR, LIMK1, LIPG, LIPT1, LMAN1, LPCAT1, LPCAT4, LPIN2, LPIN3, LSS, LYN, LYPLA2, MAP3K2, MAP3K6, MAP4K3, MAPK12, MAPK8, MARCKSL1, MAT2A, MBOAT7, MCAT, MCCC1, MCM2, MCM3, MCM5, MCM7, MED24, MEF2A, MEF2D, MGAT3, MLYCD, MMUT, MTHFD1L, MTHFD2, MTMR2, MTMR6, MVK, NAGS, NAMPT, NARS1, NCK1, NCOA3, NDST1, NEDD4, NFE2L2, NGFR, NGLY1, NME4, NMRK1, NNMT, NOTCH1, NSDHL, NT5C2, NT5C3A, NT5C3B, NTN4, PANK4, PARD6A, PARP1, PCCA, PCNA, PDE4B, PDK1, PDXK, PER1, PFAS, PFKFB2, PFN1, PGAM1, PGAM5, PGM3, PGP, PHGDH, PIGA, PIGM, PIGW, PIK3C2A, PIK3CA, PIK3R1, PIP4K2B, PIP4P2, PIP5K1B, PIP5K1C, PISD, PKM, PLAA, PLCG1, PLD1, PLK3, PLXNA1, PLXNB1, PMAIP1, POLA2, POLB, POLD1, POLD2, POLE, POLR1A, POLR1C, POLR2B, POLR2E, POLR2F, POLR2L, POLR3C, POLR3D, POLR3F, POLR3H, PPIF, PPM1B, PPP1CA, PPP1R12A, PPP1R15A, PPP1R3B, PPP2CB, PPP2R2A, PPP3CC, PPP4R3B, PPP5C, PPT2, PRDM4, PREB, PRKAB2, PRKAG2, PRKAR1B, PRXL2B, PTDSS1, PTDSS2, PTEN, PTPA, PYCR3, RAB11FIP2, RAB11FIP3, RAB22A, RAB5A, RAD23B, RALGDS, RASGRP3, RASSF5, RCAN1, RFC1, RGS14, RGS3, RIPK2, RNASEH2C, RND1, RNF41, RPA1, RPS6KA4, RPS6KA5, RPS6KB2, RPTOR, RRAGC, RXRA, S1PR2, SAT1, SCARB1, SCD, SEC23A, SEC23B, SEC24A, SEC24D, SEC31A, SEC63, SEL1L, SELENOS, SEMA3C, SEMA4C, SEMA7A, SEPHS2, SESN2, SGMS2, SH2B1, SH2B2, SH3GLB1, SIAH1, SIRT1, SIRT3, SKP2, SLC16A2, SLC27A4, SLC33A1, SLC9A1, SLIT1, SMAD2, SMAP1, SMPD2, SMPD4, SMURF2, SOAT1, SOS2, SPHK1, SPIRE1, SPR, SQLE, SREBF1, SRF, SRM, SRP19, SRP68, SRP72, SSR1, SSR3, ST3GAL2, STAM, STAM2, STK11, STK3, STUB1, STX5, STX7, SUFU, SYVN1, TAB1, TAB3, TARS1, TCF7, TFDP1, TGDS, TGFBR2, THRA, TM7SF2, TP73, TPI1, TRAF2, TRAF3, TRAK2, TRAM1, TRIB3, UBE2G2, UBE2J1, UBQLN1, UBQLN4, UCK2, UGDH, UGP2, ULK3, UMPS, UNC5B, UNG, UPP1, USP8, VAMP2, VEGFA, VPS26A, VPS37A, VPS37D, WARS1, WARS2, WASHC4, WNT10B, XBP1, XYLT2, YWHAH, ZNF274
